Paper: PMC10304544
Gene lists read by software from the paper's tables and supplementary files (Rummagene). Names were converted to human gene symbols, whatever the organism studied; row order is not kept.

Column: jpm-13-00934.pdf-6-Parameters
Genes (6): CRP, MMP2, MMP9, NOS2, THBS1, VEGFA
